Source: Rummagene, which extracts columns of genes from supplementary tables. Genes are given as human symbols even where the study used another organism, and not in the table's order.

Genes (71): ADH5 ATM ATP2B4 CBX1 DCLRE1A DDB2 ERCC5 ERCC6 EXO1 EXO5 FAAP20 FAN1 FANCM GEN1 MDC1 MGMT MLH1 MSH2 MSH6 MUS81 NBN NHEJ1 OGG1 PARP1 PARP2 PAXX PIAS1 PIAS4 PIF1 PMS1 PMS2 POLB POLE3 POLE4 POLI POLL POLM POLN POLQ PRIMPOL PRKDC RAD18 RAD52 RAD54L RECQL4 RECQL5 REV1 RNF138 RNF146 RNF168 RNF8 SECISBP2 SETX SHPRH SIRT2 SIRT5 SIRT6 SIRT7 SMARCAL1 TDG TDP2 TP53 TP53BP1 TREX1 UNG USP11 UVSSA WRN XPA XPC XRCC4
Column: EMS120222-supplement-Source_Data_Extended_Data_Fig__3.xlsx-EDF3b_tsne-Ko_gene

Genes (9): EXO1 MLH1 MSH2 MSH6 OGG1 PMS1 PMS2 RNF168 UNG
Column: EMS120222-supplement-Source_Data_Fig__2.xlsx-Fig2b_similarity-sample1

Genes (10): ATP2B4 EXO1 MLH1 MSH2 MSH6 OGG1 PMS1 PMS2 RNF168 UNG
Column: EMS120222-supplement-Source_Data_Fig__1.xlsx-fig1e_sub_indel_burden-Ko_gene; EMS120222-supplement-Source_Data_Extended_Data_Fig__6.xlsx-EDF6c_TranSB_Gene_chisq_adjust-Sample; EMS120222-supplement-Supplementary_tables.xlsx-TableS14-Gene
Caption: (Δ) 42 DNA replicative/repair pathway genes and an unrelated control gene, ATP2B4 (Fig. 1a,b, **Supplementary Table 1**)

Genes (43): ATM ATP2B4 DCLRE1A EXO1 FAAP20 FAN1 FANCM MDC1 MLH1 MSH2 MSH6 NBN NHEJ1 OGG1 PARP1 PARP2 PAXX PIAS1 PIAS4 PIF1 PMS1 PMS2 POLB POLE3 POLE4 POLI POLM POLN POLQ PRIMPOL PRKDC RAD18 RECQL5 REV1 RNF168 RNF8 SETX TDG TP53 TP53BP1 UNG WRN XRCC4
Column: EMS120222-supplement-Supplementary_tables.xlsx-TableS1-Ko_gene; EMS120222-supplement-Supplementary_tables.xlsx-TableS2-Ko_gene; EMS120222-supplement-Supplementary_tables.xlsx-TableS12-Ko_gene
Caption: (Δ) 42 DNA replicative/repair pathway genes and an unrelated control gene, ATP2B4 (Fig. 1a,b, **Supplementary Table 1**)

Genes (11): ATP2B2 ATP2B4 EXO1 MLH1 MSH2 MSH6 OGG1 PMS1 PMS2 RNF168 UNG
Column: EMS120222-supplement-Supplementary_tables.xlsx-TableS15-Gene
Caption: (Δ) 42 DNA replicative/repair pathway genes and an unrelated control gene, ATP2B4 (Fig. 1a,b, **Supplementary Table 1**)

Paper: PMC7611045
